Source: Rummagene, which extracts columns of genes from supplementary tables. Genes are given as human symbols even where the study used another organism, and not in the table's order.

Genes (594): CARD8, CYSRT1, TRADD, MEX3B, POLA2, PURB, CPOX, RASGRP2, FDPS, PCSK5, MANEA, FBXL3, PLEKHB2, FBXO7, TNFRSF14, RGS17, PGAP1, GTF2I, PGA5, IL21R, USP47, LYPD1, COX17, SLC25A28, ULBP2, XRCC6, PSMA4, SFTPD, QSOX2, PARP10, KBTBD8, TAP2, EIF4A2, DCTN6, OSBPL5, ZNF729, TTC32, GRB10, GCLC, SEMA4D, CCL3L1, ZGPAT, NSUN6, MANF, OAS1, ZXDC, FBXO6, POTEE, C5orf15, DNAAF1, PRMT2IP, RPL31, SIX5, PHF11, AMY1A, MGST1, CCDC71, SMCHD1, CDKN1B, CMTR1, SP110, SRSF12, MED30, TSHZ1, EHD4, RNF168, CNN2, EIF3G, RNF13, RASSF2, SLC6A12, HSH2D, ATF4, MS4A7, CARD14, FAR1, HMGN2, PNRC1, APOL3, INKA1, LIMS1, MRPS6, ZKSCAN5, CLCN2, BCL2L12, C3AR1, OXER1, C17orf107, MEFV, WNT9B, PLAAT4, ZNF571, TRIM4, CCL4L2, FEM1C, PDE4DIP, TAGLN, MRPL49, SLC50A1, GP1BA, LILRA5, SMAD5, CBX3, ZNF580, IGFBP4, RPTOR, IL27, UBAC1, SP100, NR4A3, SCARF1, PSEN2, TNFSF10, ANKLE2, SLC20A1, TICAM2, BCLAF1, SGF29, CD38, MEX3D, PRAG1, PGRMC1, NDUFC2, FNDC3A, PCDHGC3, SERPING1, FAM114A1, LST1, TMEM63B, ANKMY1, GZMA, MOB3C, NACC2, ZSCAN26, ENSA, ETV7, CSRP1, TIFAB, TARS1, HNRNPM, KRTAP5-5, BATF2, IFNGR1, FAAH, DACT1, DNM1L, PDXK, PRMT2, PITHD1, TBC1D5, RTN2, TRIM26, UNC93B1, SLC38A5, TMEM268, ERI1, DHX58, BMPR2, ATP1B1, ARHGEF6, SLC35A2, TRIM5, FTH1, TXNRD1, CCNG2, PRMT3, TEX2, LRRC8B, C1QA, KCTD21, TNFRSF6B, VAMP5, UNC119, TIA1, CRYBG3, STK17B, IFT56, RTCB, TAF1C, GPM6A, GGT5, BLOC1S6, COG5, BAMBI, PAFAH2, NAPA, HIGD1A, ERICH1, MIF4GD, WIPF1, UTP6, RFC2, STAT5A, GPRIN1, KIF5B, PSMB9, POFUT4, ABCC1, OSGIN1, EDARADD, NUFIP1, PGA3, CNDP2, PARP12, NHS, PIAS1, TDRD7, LGALS2, GBP4, SLC37A1, EXOSC2, CRX, SP140, GCA, RIOX2, ESM1, CRYM, POLR1D, ADARB1, BATF3, BOLA3, INIP, RGP1, RPF2, TRMT10B, PDGFD, RARA, HACL1, PSMB10, KLHL27, KIAA0232, RNASEK, DNPEP, BCL9L, ENO3, PML, TAP1, KNSTRN, GMCL1, PKD1L1, TRAPPC2L, WDR12, RPAP3, BRIX1, DGKQ, PPP1CA, PITPNC1, C3orf70, ADIPOR1, BBS7, SCAMP3, ERAP1, SLCO4A1, RPL17, APOL2, PANK2, TAPT1, NCF4, USP22, ELMO1, AJUBA, CCP110, MAP2K2, GORAB, MR1, IRF7, CUEDC2, PARP11, CSTA, UBE2Z, POLM, C2, ATP6V1F, SELENOS, WNT5B, IDO2, OR2H2, SSBP1, SMURF1, SIRPB1, ADRM1, CFB, INTS11, MCUB, RNF144A, ARHGEF18, MPPED2, TOMM5, NLE1, MYADML2, RPS27A, CD99L2, PSME1, KIAA0040, DDX60L, GGA2, PCK2, XBP1, RGS2, MRPL33, IKBIP, RBCK1, IRF5, CLEC2D, WARS1, SNX8, ZC3HAV1, PNPLA1, FRMD4A, FZD2, ST6GAL1, CHCHD2, ITGA2, EFHB, RAB24, EMB, MFSD12, PRMT6, RAB28, SHFL, RNF167, IL15, DCAF6, PTK2B, MICA, GLB1, GTF2A1, AGBL5, XRN1, ACVR1, CTBP1, RAB42, ANKFY1, SRGAP2, CTSB, CNBP, VARS2, MUL1, UBE2S, PDGFB, WDR1, SUMF1, KLHL9, DEFB123, TMEM50A, EML3, AHNAK, PRIM1, IL32, SCD, OAS3, DCANP1, NBPF1, ADAR, ZMYND8, S100A3, RRBP1, NARS1, SPATS2L, TSPAN1, TMEM132A, JCHAIN, L1TD1, CCDC22, TAF4B, PHYH, KIR2DL1, OR2B2, STAT2, SMN1, BRD4, NBPF3, SERPINB2, GBP1, TUBB, IFI27, CDCA4, GMPR, MOV10, ANKRD6, GHITM, ARHGEF37, TMEM161A, SAXO6, SBNO1, LTA, VRK3, RBM23, URB1, BCL2L11, APOBEC3F, IL15RA, MVB12B, RNF38, BOLA2B, VEGFA, GPR132, DYNLT1, DCTN1, PMM1, SFT2D2, ARHGAP27, TMEM114, CIRSR, FBXL20, HDDC2, MYADM, MBTPS2, MVP, ANXA11, PIGT, HSCB, HESX1, ZNF679, KCNMB4, DNAJA1, USP1, DSP, GLTP, ANKLE1, NEURL3, ARID5A, NECTIN2, GSDMD, UBE2NL, KLC1, DDR1, ANG, SLC49A3, ZNF318, ICOSLG, RIMOC1, TUFT1, PEX19, SLC35F2, FCAMR, TOP3A, MYO7A, CASP7, IFI35, GNPDA2, DENND4B, IVD, DMAC1, ANP32B, GTPBP1, C7orf25, DAG1, CTSD, MIIP, AKR1A1, SCRN3, USP6NL, FAM89A, GPC1, UBE2L6, HSDL1, ANTXR2, NUS1, FCHO2, TNFRSF21, ZHX1, MRPL15, IL17RC, TGS1, JAK2, CYBC1, RGS16, LRRC8A, TMCO6, DSTYK, GIMAP2, CACYBP, ZDHHC13, PLPP1, TPCN1, MMP1, ZNF181, TRIM21, ARL5A, ABCC4, MAP3K7CL, ZNF77, SEL1L, TPST2, CCNYL1, PDE6B, APOBEC3G, LGALS14, BABAM2, LAMP5, FH, SRP54, ANAPC2, SLC25A11, CHEK2, RNF41, OAS2, MPHOSPH10, PSME2, SEPHS2, PRIMPOL, COA1, CDH26, KCNE2, NOXO1, CHST14, IER5L, BFAR, EXOC2, PKIB, FYN, CCDC186, B3GALT4, ADGRA2, DGKD, KIAA1143, RIGI, CCDC127, NUP54, ANGPTL4, TNPO3, P2RY11, RITA1, TCN2, B3GAT3, PTP4A3, GPR88, SLC16A6, MED25, COX5A, CXCL9, BAG4, TSPYL5, PCNX1, SPIRE1, SUSD6, HYOU1, SECISBP2L, AMER1, CCL19, ESRRA, GPR141, UNG, VPS13B, MLLT6, DYNLL1, VWA8, NT5C3B, KDM6A, C3orf18, MATN2, TXNDC11, MS4A14, RNF213, JUP, XPO5, IRF2, DEGS1, IMPDH1, SLC22A2, LTN1, LOC728743, SPATA24, POR, SLC8A3, DET1, DENND1A, TMEM94, QPRT, IFIT5, CNTROB, LDHA, CLEC12A, OGFR, TMCC2, BTN3A3, MRPL35, SLC44A2, ACVR2A, PDHB, PLCXD1, CDC42EP1, RSPH3, RTN4IP1, NUAK2, CHCHD7, GHDC, CA2, NUP62, RNLS, HNF1A, NUP58, BTK
Column: pgen.1009684.s001.xls-S1_Table-gene_symbol
Caption: 25% FDR, with 117 cis-eQTLs having at least one trans effect at 50% FDR (**S1 Table**)  LPS 6h Trans-eQTLs.Significant LPS 90 min cis-reQTLs in monocytes were tested against all expressed probes and filtered for an FDR cutoff of 0.5.(XLS)  Click here for additional data file

Genes (904): SRRT, CCN1, CSNK1E, ELAVL1, SMIM19, PIDD1, MAST2, PAQR4, CYLD, TRIB1, HTRA1, DTNA, GOSR2, COL4A2, PECR, MBLAC2, TOMM40, FHL1, CNN2, TIMP3, SLC16A9, SLC1A4, JAK3, CREB5, VPS51, CD2BP2, TRAF3, SMG5, PSME1, MT1F, UBQLN4, ANXA2R, ANKRD29, USP43, GALNT3, C3orf52, KDSR, SULT1A1, HOXA13, CCL4, ID3, SMARCA4, IDI1, PIEZO1, SLC27A1, NUP62, HCN3, PPA2, TMEM132B, CACFD1, ASB13, HLA-E, PROSER2, PDPN, TTC13, EMC8, S100A3, GSTA4, PVR, SLC26A2, MSANTD3, TMOD1, TNFRSF9, PCMTD2, HEY1, SPATA18, MAFB, DACH1, SGPP2, SLC17A9, ADAMTS1, ARB2A, LAMB3, CYTH1, IP6K2, NOMO2, NSG1, SMYD2, SLC41A2, TNC, ILK, PTGR1, PPP4R4, SYNE3, CCNF, SERPINB8, GEM, EMG1, CHORDC1, STT3A, DDX21, ENSA, TTC27, TUFT1, MYOM2, GLA, NPPB, CFAP210, PTPRR, FXR2, EEPD1, CRYZ, HSF1, OSBPL9, KLHDC4, IL10RB, SYT6, RIPK2, NR1H2, IRAK2, ILDR2, PLOD3, SCMH1, ATRAID, CTSO, HLA-B, PLAU, ZC3H12A, JUNB, H2BC21, TTLL1, ASRGL1, DENND10, NKIRAS1, CIAO3, NT5C3B, FAAH, KBTBD6, MCCC2, LGALS3, CREB3, ARMCX6, ZNF14, MICB, ALX1, KLRG2, CEP43, SNCA, ZBTB17, KITLG, JUN, CTNNAL1, HIP1, ZNF503, KCNJ8, IL7R, IFIT2, S100A16, DLC1, HSPBP1, IFT70A, TMEM50B, IL32, PCBP4, GALNT7, VARS1, CAT, TSHZ1, UNC119, UROD, ANXA11, ARG2, IFIT1, EIF2B5, NFKBIA, HLA-F, SPATA2L, SORL1, RRM1, CAMK2G, UBLCP1, REL, RAB3IP, TTC12, CLIC1, LAS1L, RAB38, EPHA7, PCDH17, DDR1, BCL3, TNFRSF10B, TP53, ATP23, ARHGEF40, HOXA11, NAP1L3, HSPA8, EEF2, ACTR10, ELOVL7, HLA-A, OR10G3, AMIGO1, TTLL12, MYBL2, NPNT, VPS35L, EZR, LRRC37A3, RAB32, MSX1, CCL2, COL4A1, EBF2, BAG3, PSME3, GSTO2, ANXA7, AUP1, PLEKHA1, TMEM37, CADM1, CZIB, PLEKHF1, LRATD2, TRAF1, EPHA2, DUSP8, PRPF4, SLC5A6, NFKBIZ, NFKB2, GSE1, ATF3, ODC1, CD70, NFKBID, SFRP4, SMIM10, RARB, SLC25A30, AS3MT, EPHA4, PDCD2L, ADPGK, IFNGR2, GLIS3, PTGR3, ECE1, MAP2K6, CXCL6, BANP, BRS3, PDE9A, ZFAND5, ARHGEF17, KRIT1, TMTC4, DSP, OPTN, TGIF1, NME3, CA8, CXCL8, LIPA, CD55, COA5, EFNB2, BDKRB1, SRSF6, DUSP1, G0S2, CCDC74A, AARS1, SYNGR2, ADD3, SPNS1, PDK2, ISG20L2, MTERF4, LSR, H2BC5, MAML2, SLC1A3, PLIN3, IL6R, EMP3, SESN1, TTC21A, TACO1, THBS1, JTB, PIM3, CDK4, MAP1B, TNIK, PNPLA2, ZNF608, CCNL1, DNAH14, NEDD4L, KLHDC9, CDC42EP3, ABCA5, CALCB, SIRT5, SKA1, LETM1, ZIC2, BTG2, CXCL1, HOXA5, RHOBTB1, CD83, HEBP1, ZNF620, PARVA, GNAI1, TCOF1, DAXX, PPIF, SAMD4A, PPP1R18, PHLDA1, SERPINB2, ZBTB10, PHACTR3, BYSL, PNKP, KCTD15, OARD1, GART, PCYOX1, SELE, DAGLB, PEX11B, ALDH3A2, WIPF3, UPP1, SCIN, PSMD3, TRIM47, SLC25A19, ARL6IP5, TRIM26, ZNF703, SOD2, ANXA1, LITAF, ACADL, SLC39A8, ABCB1, IRGQ, CHN1, CDC42EP1, C1R, JAK1, BBS4, ETS2, MAFF, FRMD1, HS1BP3, VEZF1, HMGCL, GRWD1, FAM221A, EIF4E2, IRF1, PKIA, UTP4, SCARA5, PRRX1, TRAF4, ST14, SCAMP3, CLMB, SLC35G1, RHOG, ISCU, BOP1, APOBEC3B, RAB9A, GAL, SEMA7A, BCAR1, XBP1, LRRC42, TNFAIP3, SMOC1, OSBPL1A, XPA, ANXA3, HVCN1, INSIG1, GABARAPL1, CCDC28A, CXCL3, CSRNP1, TMEM14C, RAB31, PKNOX2, IKZF1, SPACA9, SLC25A1, WWC1, TDRD6, CCDC121, OAS3, H4C14, CHCHD7, MTCH1, FADS2, NIPSNAP1, RNASET2, JAM2, MUC16, BORA, HYKK, CDC25A, GAMT, DDO, HARS2, FGF5, DNAJB1, DEF6, RDH11, DDRGK1, KAT6B, NRP1, PRMT1, GRINA, SLC27A2, GPC6, AMZ2, TUBB2B, NFKB1, SLC12A7, EGFL6, RGS14, COG2, TNFAIP1, PCDH9, TMEM143, TMEM80, TNFRSF12A, ABCC6, AKAP13, ACADS, ARID5A, QDPR, ERMARD, IRS2, OGA, F8, TNIP1, FNDC3B, RRP1, IRF2, GPRC5A, SDC4, ZDHHC16, PDLIM7, DYNC2LI1, SRPRA, PDK4, ENO2, SULF2, LRRC59, HIVEP2, SKAP2, PRRG4, MEF2C, ARL4C, CD59, CLDN1, CAPN2, ADCY1, ITSN2, GET4, STX10, SLC44A5, TMT1A, CAMKK1, TAGLN2, PPP1R10, ANKIB1, SPHK1, ACTA2, SAMD11, RASGEF1A, ID1, ALCAM, ABTB2, KIF20A, UTRN, PHLDB2, RIPOR2, RHEBL1, EFNA1, PIR, PFN2, PI3, KATNB1, SLC25A10, TMF1, EPHX2, WBP2, MARVELD2, STRADB, TK1, VSIG10, ATAD3B, PLAT, PLA2G4C, MAP6, HOXA9, TMEM109, GNL1, MAGED4, MEX3A, SACK1G, ZMAT1, RGS5, LAMC2, FBXO44, DESI1, TSPAN2, FAM167A, ELOVL5, IPPK, RCAN1, HPF1, IER3, NPL, BDH2, ITPRIP, SHMT2, ZNF362, CXCL2, ENPP3, SLC38A10, LGR5, PRSS23, KDM5B, CCL20, AK2, DTX3L, TRIM69, SNAI2, DEPTOR, NIPSNAP2, TSC22D3, HSPA1A, H4C15, RILP, PDLIM2, PTGS2, ILRUN, TNFSF18, GADD45B, ETS1, ABTB3, TICAM1, SLC25A25, ELF3, POGK, TYSND1, EGFLAM, PARP8, PRICKLE3, LYPD1, EGR1, TMT1B, ZNF423, MYO15B, PAPSS1, SIPA1L2, PBX1, DSC2, ZNF3, DIS3L, LY96, GPR176, PIGQ, ATP2A3, SYTL4, POLR2D, CTBS, MRPL43, TOB1, CNKSR1, SPRED2, NDST2, ITGA1, ANXA4, MYH9, MOCS1, KDELR3, NFE2L2, ASPH, BNIP3, RBKS, ACADSB, LAMP3, IL7, JUND, ENPP2, IKZF3, UNC5C, FILIP1L, PPP2R2A, ZNF624, COBL, PHLDB1, RHOB, RDH10, SPAG16, LAPTM4A, PPME1, HARS1, LZTS1, PPP1R15A, B4GALT1, AP1M2, FRMPD2, BUD23, RBM43, TNIP2, NFATC1, MICALL1, NQO1, HAND1, CCN2, UFL1, TDG, BDKRB2, EPM2A, ALDH6A1, ETF1, PEA15, TP53RK, YARS1, GJC1, MAFG, KRT8, SHARPIN, TDP2, CD44, TGFBI, SVIL, IQGAP3, MR1, TMEM132A, CAPS2, METAP1D, PDLIM3, C7orf57, TRIQK, ANKH, SEC14L1, SYBU, PLGRKT, FASTKD3, AHSA1, MAP2K2, TAPBP, MAP3K8, ELOVL6, RAD54L, CCDC191, ACSF2, ZFP36, TTC8, NEDD9, IER2, CMBL, ARL14, BLTP3A, NCR3LG1, RYR2, RAPGEF1, EMC9, DFFA, NUAK2, SLC2A6, DNAI4, SPRN, ZNF396, BCKDHB, SUV39H1, PTPN11, SERINC2, PCDH7, TSR3, KCNMB4, ST8SIA2, CXCL10, FOSB, INPP5J, POLRMT, TMEM255A, OCLN, LIPT2, APBA3, ARMCX2, NR2F1, CLYBL, ABCF1, HMGA2, CDS2, RRP8, LAMA4, DLX2, TCF7L2, PNP, DCHS1, CHST15, PRPS1, TMEM150A, CPNE3, HSPB8, HMOX1, SPRY2, ADRB2, BIRC3, TUBB2A, DDB2, ATF6, COL4A6, NREP, GM2A, TFPI2, FAM117A, PCYT2, RTL9, RRM2, PQBP1, SERPINA6, TM4SF1, RMDN3, TTLL4, ASMTL, HBB, POLR3GL, CDKN2C, ZBTB48, FGFBP1, FAM53C, NINJ1, STK40, POMGNT2, SESN3, MFSD2A, LRP11, ARHGAP8, TAP1, ZNF618, AP3M2, SLC3A2, QPRT, PACC1, FICD, RHCG, INHBA, PLCD1, HOXA6, PPCS, PLPP3, TARS1, OGFOD1, HSD3B7, SERPINA3, PLCE1, NCOA7, PDP1, BBS2, AMN1, PALLD, TCIM, SINHCAF, SLC29A1, TMEM170A, CERK, TMEM14A, PRUNE2, CCDC25, PPM1G, ATXN2, FBXL3, GSK3A, DBNDD2, PPM1M, TFE3, LRRC8A, CEMIP2, SLC44A2, GLIPR1, NUCKS1, TLE6, ZMYM3, TMEM138, SENP5, FOS, HMMR, MAF1, IL12A, PTHLH, CSRP2, TPRA1, SLC1A5, LGALS1, CAV1, IDH1, TGIF2, ACSL4, TPM4, EIF3CL, SRSF5, TSR1, SLC20A1, CD69, RWDD3, CNOT9, PSME2, RGL2, STMN3, TCTN1, IL27RA, LRRC45, HOXB3, ITGA5, ASAH1, HOXA10, INPP5D, TCEAL8, NECTIN2, GPT2, RNF10, TFPI, CDK6, DCP1A, STX11, TMEM254, SFXN1, ANGPT1, KDM6B, RELB, CCDC50, NUAK1, FEZ1, PPP1R15B, CCL7, NOMO1, CAPN1, TXNIP, MMP11, ANKRD1, FOXP2, LXN, ID2, AHNAK2, ZYX, UNKL, TIFA, CSF1, INF2, DUSP16, IL15RA, IGFBP3, GPR37L1, LHX6, ALDH16A1, SLIT2, WDR1, CLPX, ECI2, PLCB2, DCTPP1, PDGFRL, DIAPH3, GOLGB1, GSTM2, RNF121, SPECC1, ZCCHC8, F3, CYSTM1, EXOC1, NOCT, ACYP2, ADSL, GOLIM4, TNF, OGDHL, NIBAN1, ANAPC16, HSPA1B, NIN, SLC43A3, KIAA0753, CKAP4, NGF, VIM, UBE2E2, CDKN1A, DNAJA1, SLC39A1, CIMAP3, ZDHHC19, PTK2B, IFITM1, RFTN1, SSTR2
Column: pgen.1009684.s006.xls-S5_Table-gene_symbol
Caption: treatment in principal component analysis, as expected (Fig 3A and 3B). Differential expression analysis (**S6 Table**)  Differential gene expression (FDR 0.05) for CRISPR edited clones.hTLR4 Cells were transfected a CRISPR/Cas9 construct and a gRNA specific for the rs17622517 locus. Wild type, heterozygous or homozygous clones were isolated and then treated with no LPS, LPS for 90 min and LPS for 12h. Differential expression analysis was performed for LPS treatment in WT clones, and the interaction between genotype and LPS treatment.(XLS)  Click here for additional data file

Genes (899): LIPT2, B4GALT1, IER3, EBF2, ODC1, SLC20A1, GLIS3, CSRP2, NEDD4L, SSTR2, CNOT9, HARS1, HSPA8, MAFG, RRM2, KITLG, PSME1, KDSR, ARHGEF40, EEF2, MARVELD2, GALNT7, GARS1, TTC12, FAM53C, HSPB8, SINHCAF, FHL1, PHLDB2, ENPP3, RAB38, LAMA4, LRRC59, TFPI2, PALLD, RRM1, ZYX, TGIF1, UNKL, JUNB, CAPS2, HEY1, SCIN, STRADB, ARHGAP8, PNPLA2, TMEM255A, ARB2A, EIF4E2, CREB5, ETF1, MOCS1, EZR, CCDC28A, STMN3, PDLIM3, PCBP4, ADD3, BIRC3, SNCA, CXCL2, PDLIM2, SLC44A5, NCR3LG1, MICALL1, DCTPP1, PSME3, MTERF4, ZDHHC19, ISG20L2, SLC27A1, GNL1, NPL, PPP2R2A, BCKDHB, SLC27A2, ZBTB10, DUSP1, ABCC6, SYT6, SLC25A30, TLE6, NUCKS1, POGK, RGS5, PEA15, GOLGB1, TNFAIP1, SLC41A2, PDK2, INHBA, GM2A, SPRY2, IKZF3, PNKP, PDGFRL, TK1, HPF1, DESI1, OCLN, PEX11B, LAPTM4A, HSF1, CDK6, TNFRSF10B, ALCAM, IRGQ, AKAP13, FRMPD2, FILIP1L, PLCE1, KAT6B, ACTR10, CALCB, HOXA9, CDK4, PRRG4, TTC27, TMT1B, TMEM109, DEPTOR, KDELR3, NT5C3B, COBL, PBX1, EXOC1, GABARAPL1, COL4A2, ANXA2R, TAPBP, RAPGEF1, LRRC42, ANGPT1, CD59, FASTKD3, SYNE3, ENO2, RGS14, ZNF624, SRSF5, ADCY1, DCHS1, DUSP8, TTC21A, F3, MT1F, TRIM26, RASGEF1A, LZTS1, ATF6, TP53RK, NKIRAS1, PECR, TSHZ1, NIPSNAP2, SLC16A9, FAM167A, PPME1, LAMB3, IPPK, LHX6, TMT1A, PIGQ, ABTB3, JAM2, RYR2, PDPN, PLCB2, TOB1, BUD23, ABCA5, INPP5D, NOMO1, MYO15B, SPRN, CYTH1, MTARC1, VEZF1, UBE2E2, PPP1R15A, OR10G3, ALDH6A1, G0S2, GRINA, RDH11, HARS2, CCN1, CSRNP1, PRPS1, SAMD4A, GEM, ADSL, GRWD1, GSTA4, HCN3, HVCN1, PQBP1, PACC1, ANKIB1, SIRT5, INF2, EMG1, NAP1L3, PPP1R18, ARMCX6, ACSL4, PRUNE2, ATAD3B, EMC8, HMGCL, HIVEP2, SERPINA6, NFKBIA, KRT8, GSE1, SLC1A4, PCMTD2, PRICKLE3, TM4SF1, SGPP2, RNF10, UPP1, DEF6, RHOG, TMEM143, IP6K2, PRMT1, CXCL10, CLIC1, NFKBID, BBS4, ARL4C, AK2, IL7R, CPNE3, ASB13, MBLAC2, ERMARD, JUN, DIAPH3, FEZ1, PTGR1, WIPF3, SYBU, SCMH1, IL10RB, HSPA1B, CD70, TFPI, FOSB, CCDC25, MEX3A, PDK4, SLC35G1, RAB3IP, SCAMP3, PTHLH, ETS2, LRATD2, EPHA7, NFKBIZ, LAMP3, ELOVL5, RELB, LSR, SHMT2, ARG2, TMEM50B, PPA2, BRS3, CHORDC1, H2BC21, TRIQK, HYKK, IL27RA, CNN2, TMEM37, BCL3, VIM, ABTB2, DYNC2LI1, DIS3L, ASAH1, TMEM254, PLOD3, BDKRB1, FRMD1, TUFT1, PTK2B, UTRN, IL6R, PLEKHF1, ANXA3, ACADS, XBP1, SHARPIN, MICB, ANXA7, PPP4R4, TARS1, UTP4, HLA-E, CSF1, NR1H2, GPR37L1, TSC22D3, COG2, TNF, KIF20A, IFITM1, SLC29A1, LGALS3, ZNF423, CTBS, SPHK1, GAMT, CCDC191, ZNF14, S100A3, ARL6IP5, ITPRIP, RWDD3, MYBL2, NIN, CKAP4, HSPBP1, USP43, PLCD1, OGA, NFE2L2, ANAPC16, ASMTL, BDKRB2, PNP, RHEBL1, OAS3, CAV1, CXCL1, FGFBP1, SRSF6, CD83, SMOC1, SLC38A10, RIPK2, RGL2, TPM4, LRRC45, MAFB, AMN1, TDG, UFL1, ATXN2, PCDH9, ZFP36, ISCU, UNC5C, MYOM2, OGFOD1, SFXN1, SRRT, OSBPL9, FICD, TIFA, HS1BP3, ZMAT1, PLGRKT, SERPINB2, ZNF618, ZDHHC16, CEMIP2, SLC3A2, HOXA5, ANXA4, IRS2, CREB3, IQGAP3, GPRC5A, PHLDB1, IRF1, TTLL4, BNIP3, COL4A6, TMTC4, JAK1, HSD3B7, LETM1, SRPRA, CADM1, DTNA, MAP2K6, ST14, KLHDC9, SESN3, FBXO44, HMMR, EIF2B5, ADPGK, HOXA11, ZC3H12A, KLRG2, IER2, AP1M2, ILK, NR2F1, APOBEC3B, COL4A1, DAGLB, NDST2, PTPN11, TMEM132B, DNAI4, CDC42EP1, PIM3, PARVA, TTC8, OGDHL, PRSS23, TCIM, MUC16, MAP6, POLRMT, CLMB, MYH9, QPRT, KBTBD6, WWC1, TACO1, ENPP2, KLHDC4, ANKRD29, ANKRD1, HSPA1A, ALX1, ITGA5, ARMCX2, GLA, CRYZ, HLA-B, KIAA0753, CXCL6, ZIC2, SLC5A6, CDKN1A, HMOX1, PLIN3, CCN2, TMEM80, PLAT, TOMM40, SLC39A1, CNKSR1, CDS2, PTGS2, PHLDA1, RILP, QDPR, TNC, IL7, IDI1, UROD, PAPSS1, CA8, GJC1, TNFRSF12A, TPRA1, RRP1, NME3, RBM43, BANP, TGFBI, IFNGR2, FOXP2, CLPX, FNDC3B, ZNF620, BAG3, CHCHD7, CDC25A, HEBP1, CTNNAL1, SAMD11, PDP1, SENP5, PTPRR, ATRAID, MSANTD3, ABCB1, ECI2, PKIA, IDH1, AS3MT, ZNF396, C1R, BTG2, EGFL6, ZNF608, TNIP1, CCDC121, RNF121, VPS35L, HIP1, NSG1, DNAH14, PCYT2, UBQLN4, EMP3, MRPL43, CEP43, SPAG16, TAGLN2, TTLL1, ELAVL1, SORL1, PPP1R15B, CSNK1E, GALNT3, CXCL8, SEC14L1, PCDH17, EGR1, MAF1, MARS1, RAB9A, SIPA1L2, LYPD1, TFE3, CCDC50, SLC26A2, GNAI1, AHNAK2, PPCS, DSC2, CERK, POMGNT2, ZBTB48, SERPINB8, EEPD1, RHOBTB1, KCNMB4, SLC2A6, TNFSF18, C7orf57, EGFLAM, SACK1G, PDLIM7, IRF2, SLC43A3, RTL9, TGIF2, ARID5A, IKZF1, INSIG1, PPM1G, SUV39H1, APBA3, PIDD1, CYSTM1, NOCT, NQO1, CD2BP2, ZNF362, ECE1, MAST2, PDCD2L, ATF3, HBB, TMF1, DDRGK1, SLC25A1, MAGED4, CXCL3, MAML2, CD55, GPC6, SLC25A10, CHN1, DLC1, ELF3, SLC1A3, SMARCA4, DLX2, SPATA2L, SEPTIN8, PLEKHA1, TIMP3, KATNB1, TICAM1, XPA, GSTM2, FGF5, SPACA9, OSBPL1A, TNFAIP3, ELOVL7, SLC17A9, ABCF1, ADAMTS1, PHACTR3, SPNS1, ZFAND5, IL15RA, CIAO3, TDP2, CAMKK1, MAP1B, ACADSB, VPS51, TDRD6, AP3M2, GAL, TSR3, TUBB2B, TYSND1, NIBAN1, EIF3CL, SULF2, RNASET2, SYTL4, TTC13, CLYBL, CDKN2C, MFSD2A, MMP11, SMYD2, NFKB2, LGR5, PTGR3, IL32, CFAP210, GET4, ATP2A3, TMEM14C, TRIM47, DNAJB1, CCNF, ELOVL6, TCF7L2, RHCG, GLIPR1, GPT2, TMEM132A, ARL14, ZNF503, PVR, CCL20, STX10, RARB, MEF2C, ANXA11, DAXX, IFIT1, CZIB, NUAK1, POLR2D, IFIT2, ZBTB17, H2BC5, CCDC74A, TMEM14A, SLC39A8, RMDN3, PKNOX2, NRP1, RIPOR2, RDH10, ST8SIA2, RCAN1, PRPF4, FAM221A, ACYP2, TRIB1, FAAH, TCEAL8, PLPP3, TMEM170A, TMOD1, DTX3L, GART, CMBL, STK40, MTCH1, GPR176, CAMK2G, NEDD9, DDB2, GSTO2, ARHGEF17, BORA, LRRC37A3, DENND10, SULT1A1, BBS2, LGALS1, LY96, KDM6B, SPRED2, SKA1, PPP1R10, YARS1, SLC12A7, STX11, TAP1, BDH2, UBLCP1, NREP, EFNA1, OPTN, SVIL, PARP8, JUND, NINJ1, VARS1, CAPN1, ETS1, CD44, NFKB1, CIMAP3, EPHX2, TSPAN2, PCYOX1, FBXL3, TRAF4, CCL7, SKAP2, KCNJ8, HOXB3, S100A16, GOSR2, TNFRSF9, UNC119, MAP3K8, HOXA6, TRAF1, BCAR1, MCCC2, EPM2A, ZNF3, TP53, SEMA7A, CCL2, ID2, THBS1, FXR2, SPECC1, ACADL, PIR, TUBB2A, LAS1L, HMGA2, ALDH3A2, PLAU, ID3, SMIM10, PROSER2, GOLIM4, CACFD1, ITGA1, CLDN1, RAB32, ILDR2, MSX1, ZCCHC8, JAK3, FOS, LRP11, SERPINA3, EPHA2, ANKH, EMC9, ASPH, RAD54L, SLC25A19, PAQR4, ENSA, JTB, NUAK2, SCARA5, BYSL, LIPA, C3orf52, KCTD15, AARS1, ACSF2, MR1, ID1, NUP62, PLA2G4C, DFFA, HAND1, HOXA13, SPATA18, SLC1A5, RHOB, DDO, REL, PCDH7, CD69, KRIT1, DUSP16, PSME2, GADD45B, HLA-F, FADS2, TRIM69, INPP5J, SMIM19, ANXA1, CYLD, KDM5B, SESN1, ZNF703, DBNDD2, CTSO, SYNGR2, CDC42EP3, SLC25A25, COA5, HTRA1, PSMD3, IRAK2, AHSA1, STT3A, ATP23, ILRUN, PPIF, PPM1M, SELE, PRRX1, NIPSNAP1, TCTN1, SLIT2, NFATC1, PFN2, HLA-A, TSR1, ADRB2, ZMYM3, HOXA10, AUP1, NECTIN2, DDX21, FAM117A, MAFF, OARD1, TTLL12, TMEM138, SLC44A2, SDC4, TNIP2, SFRP4, SMG5, WDR1, IL12A, EFNB2, DDR1, TRAF3, LAMC2, NGF, ALDH16A1, DSP, VSIG10, RBKS, TMEM150A, NPNT, POLR3GL, ITSN2, GSK3A, AMZ2, RRP8, IFT70A, TNIK, LXN, PIEZO1, DNAJA1, PDE9A, ACTA2, CAT, NPPB, PI3, EPHA4, CCNL1, SERINC2, LRRC8A, NCOA7, SNAI2, CAPN2, IGFBP3, BLTP3A, METAP1D, RAB31, CHST15, TCOF1, AMIGO1, RFTN1, LITAF, F8, WBP2, MAP2K2, ASRGL1
Column: pgen.1009684.s006.xls-S5_Table-gene

Paper: PMC8345867 (part 1 of 3)
